Gene lists read by software from the paper's tables and supplementary files (Rummagene). Names were converted to human gene symbols, whatever the organism studied; row order is not kept.

Genes (2316): KLHL15 SOD2 SPTLC2 SLC2A9 ADD1 TFB1M B3GNT2 CDIPT ACAP2 ZNF665 BHLHE40 KIF21A RPP30 CYP51A1 ACOT9 CDC42SE2 DCAF8 LURAP1L USP16 NOTCH3 CCDC83 VPS35 KIF5B BRCA1 HES2 SESN2 MYO5A SORBS3 TPRG1L CERCAM TRAF1 TIMM17A SIDT2 PTPRJ IFI44L CREBL2 KLF7 PCK1 VAV2 PCGF3 C17orf75 SREK1IP1 RBL1 FBXO22 SLC10A3 TNFSF11 NIPAL2 ZNF117 CNOT7 IRAK1 FMNL2 HNRNPL RAE1 SACS NARS1 LSM14A DENND5B PPP1R15B DYRK3 SMARCD1 LMOD3 C1orf226 RRAS2 AMER1 GRAP2 ABHD18 REEP5 EIF5A2 IL21R ASGR2 MTUS2 HNRNPC FGF2 HAUS8 PHB2 ZNF578 FANCM PDGFB RGMB GAS1 ZNF770 CBX5 GLO1 ENTPD4 ZNF174 CERT1 SESN3 ORAI2 JPT2 EPM2AIP1 POLDIP3 NUP160 SRPRB ZNF677 MTA3 MORF4L1 RPS5 GOLGA1 BTN3A1 GON4L ANKRD40CL POFUT3 ATP6V0E1 YTHDC1 ZNF618 PRKAR1A SOCS5 TMEM69 BORCS7 CNOT6L CD28 EXT1 IFTAP TWF1 ITGB1 ABCG8 FAHD1 ARHGEF26 GTF2H3 RPS6KB1 PPIL2 MIDEAS CFH IKZF2 ELAVL3 PPP1R14B DSG2 GNAL RAB15 ZNF629 ZEB1 HS3ST3B1 ANKRD50 P4HB MED18 ALDH9A1 FANCC NUCKS1 ANKRD52 GNG12 TRIM8 CYLD CD44 TNFSF14 MAP7 ZNF208 BTRC SSH2 PPIP5K2 LNPEP XTBD1 FAM171A2 PVR ACIN1 VSIR PIP4K2A TP53INP1 CCND3 TMEM214 TMEM138 TM4SF5 USP53 VPS53 TMEM43 ZNF562 INTS3 SLC28A1 RNF34 LIMK1 GNS KDR FJX1 F2RL3 GPM6A SAMD9L SIKE1 DPYSL2 BAG4 FBXW2 GIGYF1 GATAD2B CTSS MYO6 EIF4G2 DUSP2 ARL8A TAS2R30 SYNPO2L ZNF500 LARS1 PHF10 ZC3H18 PPP1CB CYP26B1 MASTL TRIM35 FYN RABEP1 VCL BAMBI CALU VHL ZC3H7B LGSN LLPH ZNF391 ZNF597 CAPRIN2 ZNF385A NEGR1 LRIG2 RHOV ELOC LAMC2 RAB3IP TEF NAV1 BCL2 ARL13B SSX7 MCC REST TAF6L NACC2 PRKRIP1 FASLG MYLK THADA AIG1 SUGP1 SMAD5 SOX4 TLR2 PLEKHG2 NSD2 PPT1 UTP4 ZNF706 TMT1A CCDC171 TRIM29 CCDC47 HSPE1-MOB4 YES1 WASF2 LUC7L3 CBX8 FOS SLC35E4 GM2A RHOBTB3 ATP5MC3 TIMM8A PTGS2 MED11 N4BP1 SOS1 THEM4 METTL16 MLLT6 FCMR AKAP8 MLXIP MCL1 CPT1A EIF4H SOWAHC ZBTB16 CCDC80 CDH6 MUC3A IRF4 IFNG UBE2Q2 PNPO CAPN15 HIGD1A CHAC1 DMRT2 ZFAND4 F2RL1 NT5C2 GAK CRIM1 ZNF507 GRK7 RAB12 ZNF662 BCL7B CSNK1A1 VPS26C ARPC1B SLC35F6 HTT NEK8 SNCG MPP2 CLSPN SERF1B AP2M1 KIAA1549 RTL6 CD200 ATG14 BAX EIF4A2 SH3BP5 CDC25A TOMM20 CAND1 OLFML2A GAPVD1 ZNF260 MTF1 HRH4 SUPT3H RPRD1B TMEM101 HSPA4L UQCRFS1 RASEF SLC7A5 PGAM1 FEM1A C2orf42 LRRD1 NUGGC APLP2 CEP89 RAD50 CBX4 AP2B1 MAP3K3 CTDSP2 NIN AKR1B10 TMEM134 IFIT1 CSNK2A1 SP4 RIMS3 PPM1D KIAA0513 RNF19B AGO4 FAM199X TMEM123 NFIC PPWD1 CORO1B ELOVL6 PTPRS CNNM4 RANGAP1 NUDT9 FOXJ2 HNRNPA1L2 CEP57 SLAIN2 DUSP1 GRINA HCAR1 TMPO HEATR5A SCIMP MIF FAAP24 CARD10 LRRC41 HOXD10 CARM1 LIN7B GEMIN8 IFITM1 SLC25A42 TGOLN2 SACK1H SNX16 C18orf32 FXYD5 TMEM196 EIF1AX RPL36 PRICKLE2 HMGA1 BZW1 NFATC2IP MAP2K4 MTRFR RFXANK ABCC6 CPM NUP210 KIFC1 TMEM98 KIF23 KCNA7 ETV7 DNAJA1 KLHDC10 PLAGL2 IL6 PA2G4 ARL17B BTN3A2 CEP104 SORCS2 PRPF4 HDGF FEM1C TMEM161B ZFYVE16 SYT12 TCAF2 DCBLD2 ZNF276 POM121C MAPK14 VDAC1 PTPDC1 TLCD3A SHCBP1 DHFR RAB23 AAK1 ZFP28 ALCAM OTUB1 MDH1 PPP1R3B PAFAH1B2 CLIC4 DDI2 PHF6 TANGO6 SFT2D1 CDK5R2 RAB1B RHOA MRPS30 ERAP1 TSKU HOXC8 HIF1A VPS26A ARGFX EPS15L1 RAPGEF4 KMT2C HMGB3 ACER2 HAAO RPF2 AGMAT SEC61A1 SMN1 TMEM131L CEP55 MYCBP2 ZNF275 SON ZNF446 SALL3 KPNA6 BTAF1 PHTF2 RNF38 MATCAP2 FBXL18 GNAS SYT7 ITGA2 PARD3 KIF3A PEDS1-UBE2V1 ZNF699 CCDC6 ATP2B1 TSC22D2 YWHAQ BTF3L4 SLCO5A1 IL5RA HNRNPA2B1 LAMC1 TRAPPC10 PTGER4 FAM241A SEMA7A RNMT PLS1 TET3 ASB1 ASCC1 IVNS1ABP BCL2L12 LBR ACSL4 CRKL AHNAK2 SYNRG TP53 PPP6R3 ULK1 C14orf119 NBL1 TMEM181 SYT4 ANKRD13B TNPO3 ZCCHC14 CRCP ATAD5 PLPP3 SRPK1 DYRK2 PNISR HCFC2 UNK CCND2 PTGFRN SPIN3 ZBTB9 AGO3 CADM2 TESK2 SCAMP4 SLC5A3 TBC1D20 MMP9 PDZD11 SLK GPR137B UBC YWHAH OCIAD1 MAPK9 ZNF514 STXBP1 EFTUD2 ZYG11A RELT SH3D19 HORMAD2 SLC25A5 NR2C2 IFITM3 RFXAP IMPDH2 CHMP7 LRRC59 ZBTB37 MPHOSPH9 FEZ2 SLC35B2 TXNIP PNPLA4 ATG2B ZFHX4 SMIM13 ERGIC1 PPIC HIF1AN HAUS3 PEX12 CASP8 IL1RAP DAB2 CMTR2 THAP6 INSR PKD2 FAXC KDM2A MAPRE3 PPIG GNE FOXK1 PSPH RCOR1 RAET1E ULK2 QNG1 GFRA1 RPA2 RUNDC1 RNF149 DNAAF10 MOSMO STX12 GSK3B CCDC88C RTN3 RBM41 SLC4A1 H2BC21 GATAD1 GDF11 CHST15 TBL1XR1 CABLES2 CHAF1A CDK1 CCND1 HMGB2 MTSS1 EEIG1 RBM8A CCNE2 VEGFA ISOC1 MMADHC NHLRC3 SPTLC1 DUSP18 UVSSA NFIB LDHD CRK RMND5A ETNK1 TRIM22 FHIP2A AP5S1 FAF1 HEG1 C9orf40 DECR1 RUFY2 TRMT9B LPGAT1 TMEM245 MRI1 MYH10 PIK3C2A TENT5C DYNC1LI2 TM9SF3 RRP36 SELENOI CUL3 SMAD7 EIF5B CXCL8 OR52K1 TBCCD1 UQCR11 FER FOXRED2 SLC30A1 TTC1 RBBP9 REEP3 ZNF354B XIAP EDEM3 WDR1 NUP214 MYLK3 MAT2A ATF7IP CDK4 TIMM29 UTP6 MSH6 TRAM2 PSAT1 SRPRA RACGAP1 GOLT1B FAF2 SRP14 API5 IFI27 ZNRF1 FRYL PKNOX1 EFCAB14 ZBTB6 PRRC2C ZBTB25 YIPF6 IPPK C2orf69 AMMECR1L ZFYVE26 LRP1B BRAT1 FEM1B CAVIN1 NAA50 KDM2B RNF20 GPR183 PAGR1 TBC1D14 KDSR KIF5C TPM2 RPL21 CMPK1 ZNF598 ZNF738 ADK PAX4 CAV1 OSBPL3 POLR1B ANGPTL7 RLIM GTF2IRD2B YTHDF2 GPR157 SERBP1 ARSJ FAM91A1 CHSY1 PLEKHO2 ABHD15 TASP1 MIDN ACBD5 EGFR SREK1 RUBCN GOLGA2 DMPK GNPDA2 ELK4 AP4S1 E2F5 RNF11 ITPKB FOCAD CHMP3 IFNAR1 NRIP3 ABCA1 TMED3 GDE1 RNPS1 AURKAIP1 BTBD7 KLHL27 PAPOLG LMAN1 HOMER2 EREG KIAA0232 EXO5 STT3B SBSN MAK16 CASKIN1 KIF6 RREB1 MIB1 FZD9 CHEK1 PXMP4 GPR155 PHKA1 STX4 PRRG4 PRKAR2A TMEM186 PLSCR4 VDAC2 FKBP14 TMBIM6 KRT33B LRRC40 PFKFB2 RALGAPB ARHGAP35 IPO7 CHPF MCPH1 ADAM12 ZNF12 NUP35 WNK3 BHMT2 MAPKAPK2 HS3ST1 CCDC137 PURA IFT74 BCL2A1 FN3K KIF3B GCC1 CXCL12 FBXL5 SLC16A9 ZNF217 LEPROT NETO2 ERO1B TNRC6A MYPN PTP4A1 S100A12 THRA HNRNPA1 CPOX KLF10 SERPINA4 RPS6KA3 ZNF691 BMI1 PPTC7 SLC26A2 UBR5 DDX3X RBBP7 CDK17 ASH1L SMAD3 ETF1 MYC XIRP2 PRXL2A HSP90AB1 URB1 PTBP1 CUL2 ERGIC2 NMI PACS2 ZNRF2 BRMS1L UBE2H RPL14 IFNGR2 SP2 MINK1 REL CWC25 ATP13A3 CBX6 MED17 PTGIS QSOX2 JARID2 TRIP10 PEBP4 FKBP1A DNAL1 ZNF280C SS18L1 BMP8B POFUT1 BRD7 CAMTA1 SOCS3 FCHO2 MTHFD1 RPL18A SNX11 PRELID1 PNPLA6 TCF7L2 CCNT1 MSL1 LRPPRC TNFAIP1 SPOPL RPL17 WIPF2 ZNF267 SPIB EZH1 CNOT6 SLC25A33 IP6K1 IL36R CLIC1 C5orf15 DEGS1 UBE2V2 HAPSTR1 SGPL1 TFAP2A EZH2 ZNF460 ZNF681 KANSL1 CDC37L1 DPP8 DNAJB6 ACVR1B GATAD2A PRDM2 LRRFIP2 E2F7 BEX1 SPPL3 OASL WDR53 OSBPL1A ABHD2 GRAMD2B PLEKHG5 QRFPR POLR3A HNRNPH3 GOSR1 MAP3K2 UCHL5 REV1 NDUFV3 GPATCH8 PNRC1 CYCS AMER3 MXI1 PDE4D LIN28B SUN1 NDNF GDPD1 VOPP1 HNRNPM UQCRQ E2F3 SMG5 SCCPDH IRF7 SRCAP WIPI2 CA8 SKIDA1 CRTC3 PSMA3 AVL9 WFDC6 SLC35E3 ZNF415 CANX C6orf120 B2M ACKR5 HMGB1 RNF168 RFK ZNF805 NUMB AGO1 CREBRF ZNF257 SPATS2L BACH1 IER3 LY6G5B IFNLR1 CASP7 ITPRIPL2 ZNF638 CABLES1 TRPC4 HOXD11 ZNF280B C3orf38 MAFK FMNL3 TAF8 CSNK1E FNBP1 FOXJ3 CDC27 ZNF704 SPAG1 E2F2 SLC25A12 WDR89 TRAM1 KIF22 F2 TLCD5 EPSTI1 POLR2E TTC9 MSANTD4 IFIH1 CBS DIAPH1 ZCCHC3 XKR9 AKTIP PKMYT1 DCTN5 CHD9 CCR9 MIOX SF3B3 TLR7 RHOBTB2 PRPS1 TSG101 KLF1 ZNF800 TRIM37 MORC1 UMPS DNAJC28 PANK1 TLR4 ARHGAP32 TNIP3 SPP1 DSTYK RAB5B LAYN EGLN3 ARIH1 L1CAM USP32 HBS1L MFSD6 SENP1 CKAP5 NOL4L POLR3F NUP98 CCNE1 FAM117B CAPZA2 BNIP2 RRAGD FHIP2B SNTG2 ANAPC7 ABHD17C GMPR CLEC2D SUPT16H DST PPP1R12B TRIOBP LASP1 ZNF786 OTUD4 ZNF180 MYO1D SYNJ1 ZNRF3 CACUL1 TARBP2 SRSF10 ARL6IP6 WRAP53 CREG1 LMX1B YBX1 EAF1 SKIL POLM ATOSA MIGA1 PEDS1 INSIG1 TRPC4AP EIF2B2 FRMD6 AKAP11 BAZ2A STAT5B STAC2 CD80 GPC6 TMEM200C AGO2 CTC1 TRIM65 GLCCI1 NNT LUZP1 OXR1 HSPA8 PRRT2 OCRL PALM2AKAP2 WWC1 GRPEL2 CNKSR3 ZNF689 MN1 CLU BBX TSR1 BMPR2 CLEC12B ANKMY1 PLEKHB2 CWF19L1 PRRG1 RUNX3 RBM12B CEP97 SMURF2 MRPL37 KLC2 ATF6B TLK1 CPS1 ATXN1 FCF1 TMEM63B ADCY9 CXorf38 CACNA1A LRP2 GXYLT2 PDIA6 JAK1 ARID5B EIF2S1 OSCP1 HLA-DOB VPS13A CRISPLD2 REXO1 PPDPF PRKCB ANKRD36 TADA2B PIGR GPR156 NPLOC4 ZNF223 ZNF747 GPR180 RNH1 ZNF35 DDX17 SAMD12 LUZP2 DRAXIN ODF2L KCNN1 RAB1A DORIP1 ZMAT3 DNM1L TPM4 FGF5 BSG FUT2 FAS ZNF292 NCOR2 RGS13 SLC30A7 PSKH1 ENTPD6 FLOT2 ELF2 TMEM267 KLF6 U2SURP PDE4C MACC1 TGFB1 NFE2L2 EPHA4 HOXA13 HOXA10 FLYWCH2 NRBP1 ARHGAP42 BPTF MICAL2 RAN PHLDB3 MYADM ARL1 CKB SETD2 MAP3K7 SPON2 PANK3 TBC1D9 CDKN1A GAPDH RTN4 MSH3 IPO9 PIK3R1 MAP4K2 PRICKLE4 AMOT RS1 MTF2 PPP4C UGP2 CAMK2N2 MELK NFKBID SNAP47 KAT7 LDLR RRN3 RAD51 AKT3 ZFAND5 C11orf24 MCU KCNK6 KMT2D CDV3 YIPF4 ZNF432 HOXA3 MCFD2 ARHGAP31 CDKN3 NR3C1 ANKRD13C MCRIP2 PIWIL2 PABIR2 TMC7 MAN2B2 SUSD6 TWIST1 BCLAF1 SLC25A44 MYL6 MICB ATG9A HNRNPDL CCDC125 NID1 SAMD8 TIMM13 BSPRY CNNM2 STXBP2 SLC25A29 LAMP2 QKI ATL3 PCMTD1 CIT HOOK3 ACADSB UBE2Q1 ZNF583 KPNA2 PI4K2B DPP9 ATG2A LZIC PLAUR LYSMD3 TRPM3 USP31 PALLD LANCL1 SETD1B ANKFY1 NFIX ZNF426 ZNF652 GNAT1 PGM2L1 ITPR1 RPS14 DCAF17 COPE STUM STK17B ORAI1 DGKD AIFM2 ZNF556 MPPE1 LZTR1 MTFR1L FASN ILRUN ZCCHC24 TRAK1 PXMP2 FBXL7 LRSAM1 LIAS TNNI1 DUSP8 UBE2V1 PLXNA1 OIP5 RPS27 SOX2 TRAPPC14 TTPAL VPS33B DDX5 THRAP3 UBN2 WDR17 MKRN2 KLHL20 C15orf40 KLHL28 SPATA46 TGFBR2 MANEAL SNRPB2 NTMT1 KLRD1 CEP72 ARHGAP12 TRUB2 HEBP2 ZNF620 TLL1 ARID1A PON2 DNTTIP2 LRP12 MAPK1 CCR4 ZNF417 CDCA4 GPM6B SLC35E2B A1CF ARHGDIA STX17 CLOCK RAB19 METTL8 CYB561A3 TOPORS CES2 GPRC5A DNAJC27 TBC1D17 SIRT4 RAB2B MSMO1 KDM6B RORA SRC GIMAP4 PHETA2 RBL2 MFN1 ZNF107 AP5Z1 SSX2IP ZBTB10 AFP CD180 JPT1 ORMDL2 DLGAP3 IQSEC1 ST6GAL2 AKR7A2 GNB1 RABGAP1L SERTAD2 ZNF780A BCL2L2 ICAM1 TWSG1 MSC MTMR1 RESF1 FRS2 ZNFX1 PRKCD HNRNPK PCBP2 CMTM6 GABARAPL1 TAF13 ORC4 KANK1 XPC GLP2R SLC2A3 IFNAR2 DNAJC9 TLNRD1 MIER2 PIK3C2B CD47 SLC39A9 WNK1 SLC16A1 VIPR1 OGT DCTPP1 GATA6 PAFAH1B1 ACOX1 SUSD1 PPP2R5C EIF3F WAC NIBAN1 KPNA1 YWHAZ RPL24 ZNF202 DDX1 BTG2 PIM1 NOTCH2 SLC25A22 TCF3 ZNF284 GALNT1 IFI44 GPRIN2 MTMR9 BARHL1 FASTKD4 PPP1R3D BRWD1 HECA TMED10 CCNT2 RAB30 PTPRD PPP1R1C IFT38 TENT4B ADH5 RNF157 USP28 UNC119B PRMT2IP DOCK11 YWHAG CLCN6 LFNG POLQ UXS1 PDGFRA CEP43 DNAJB9 ISCA2 CCL1 ZNF281 MYLIP TRAPPC2 SLC12A6 LAMTOR1 PHLPP2 GNB5 FICD PTPN4 PABPC3 RSL1D1 PGAM4 NKIRAS1 BGLAP BCL2L11 WDFY2 DSPP CTDSPL G3BP1 MGST3 COIL PDPK1 RIPOR2 GMEB1 MKLN1 HNRNPAB MTPAP CRY2 HMGA2 UGT2B4 HEYL DYNLL2 TXLNA GPAT4 ARHGEF18 HYOU1 MBD4 CD274 TAB2 SBNO1 PISD ZNF93 PLEKHA1 AP3M1 GTPBP4 GGA3 NFKB1 SYPL1 ACTB SMAD9 RRAD CD40LG DMTF1 BTN2A2 APOBEC3F SIK1 SLC31A1 SANBR SMAD2 CBFA2T2 TECPR2 MAML3 NAPG C19orf47 CKAP2 PLIN3 CD34 TCF4 ZFYVE9 ZBTB33 BCL7A LSM3 SLC9A1 ARAP2 TERF2 ENTPD1 MDM2 APC ZNF585B CENPQ UGCG SESTD1 PRKACB STK38 RANBP2 UHRF1 CROT FAM229B PCNX2 RPL27A CASP2 TNFRSF10B ATXN7L3B PPM1A ARCN1 UNC13A TNS1 IRAK4 STMN3 GAB1 PGM3 RNF115 RASSF2 DHCR24 PRMT3 TM9SF2 ATG16L1 CBFA2T3 TPM3 IER2 TRAT1 GRHL1 TMEM100 TKTL1 UNC45A NDFIP1 KCTD15 RAB11FIP1 TENT4A PXK RSRP1 PAG1 PHYHIP TCP1 POU3F1 B4GALT1 RAB40B KMT5B MTHFR ECHS1 TMEM109 FOXQ1 ZNF207 PSMB5 MEAF6 ILDR1 GABPA CSDE1 CLIP4 SERF2 ZBTB7B MAN1C1 HNF1A TNFSF9 ZNF347 RANBP10 DDX3Y TIPE1 USP48 IDS GNL3L POLR3G LRRC57 ATP2A2 GNPTAB RPL7 FPR1 SEC16A ETFRF1 URB2 H3C15 THAP1 RASSF5 TMEM135 HBP1 SRF TSC1 SH3BP4 PHAF1 SCAMP5 DDHD1 SMAD6 NR6A1 NUP153 PDCD1 RAP2C TXK ADORA3 PPP4R3B LSM11 ARMC12 SGMS1 RPL18 SPCS1 TLE4 FBXO48 LRPAP1 PITPNA ZNF622 TARDBP ZC3H12C NSUN4 CCDC198 ESR2 AFDN ZBTB39 HUWE1 SMOC1 PAK6 NUCB1 GRB2 LIN52 KANK2 MTMR3 MIMS1 PCSK9 AFF4 ZBTB4 EPCIP RCAN3 WDR33 QSOX1 YOD1 WEE1 APOH MKNK2 PHF20 TNRC6B PDCD4 KATNAL1 ADRM1 TMEM127 ASB16 KCNJ8 OSCAR TMEM64 TFDP2 PLAG1 CAPN7 M6PR FURIN STX6 FZD6 E2F1 DICER1 CENPM ELAVL2 CDK6 NAPEPLD ANKIB1 TMEM41A EDC4 CABP2 WDR73 RAB10 ART4 CCS SLC39A14 NPAT WBP11 CPNE1 ROCK1 GSTCD RBM27 PLEKHM1 TRAF6 UBFD1 MCTS1 NCKAP1 DNAJC13 FGFR4 EDC3 NOS1 DNAJC10 APRT EEA1 ITGA6 PSMD7 TUBB INPP5F TMEM242 ZNF70 ZNF449 SRSF1 CYB5A DAP3 RMND1 SLC1A5 EMC1 PMAIP1 MFSD8 SQSTM1 ARID2 BTN3A3 PTEN TNFRSF10A SLC25A46 ESM1 SLC22A23 MTMR6 ITGB2 RIF1 CLTC SKI ZBTB7A CEP170 PLRG1 ICA1L CYTIP SYNJ2BP USP13 LCLAT1 PTPN14 FLCN SLC2A4 SPAG16 REEP1 KLHL40 MKRN1 ABI2 DCUN1D1 AMDHD2 PTAR1 PRDM4 PTMA DPH1 LSM4 SPIN4 SESN1 PDSS1 STK11IP IRAK2 GUCA1B RNF138 ASXL1 TNFAIP8 ZNF813 GID4 ELP2 PIP4P1 LTAP1 DHX30 AFF1 SALL2 LYPLA1 ZNF708 ZNF7 CDC42 SPEN MECP2 DCPH1 PRNP PTGES3 CDADC1 CASK MAP3K14 GPR27 BMP2 RO60 PATE2 ATP5MC1 ITCH ZRANB1 MARCKS WDR13 PRR14L VPS13C TNKS2 NUDT3 PCMT1 PPP3R1 ATAT1 SZRD1 RTP4 RAPH1 AMOTL1 TOB2 EEF1A1 ZNF587 CAPRIN1 SPRED1 ANAPC13 ENPP5 NUFIP2 RAD23B KAT2B ZNF101 MAPKAPK5 AP1G1 KIAA1191 MINDY1 FOXC1 G6PC1 RHO UBE3C AKAP6 ENTPD7 TGFBR3 SLC6A4 LRIF1 SGTB HYCC2 SMG7 NSL1 KCTD16 POLR3D KANSL3 EMSY VPS50 KPNA3 TNFRSF21 GABRB1 FBXO10 KCNMB1 SRSF2 YRDC ZNF785 DHX37 DENND11 STXBP3 GBP3 CAPN13 ABL2 ACTR3C APP SLC29A1 NPNT CCL5 GABPB1 CPEB2 FOXK2 CMTM4 RPL17-C18orf32 SEC23A NUP50 ANKRD33B GPAM GABARAP ZNF384 NCOA3 SERF1A MON1B L2HGDH ZBTB34 PRSS21 CDC73 KRT10 SEC24A LRRC58 BICD2 OPRK1 PIK3AP1 TKT SUCO CXCR4 FADD ZDHHC16 COX6B1 RAB42 KLF3 EIF4A1 PIP4K2C COP1 GINS4 SLPI PDHB KCNB1 GTF2IRD2 MT-CO2 PHC3 PEX26 UBOX5 TMEM167A LIMA1 HSPA1A ERBB4 F3 BAGE5 SLCO3A1 NEFH MMP2 UBXN2A PATJ ROBO1 CCP110 TBPL1 PPIA NCAPD2 STAT3 RB1 TFAM MAVS SCAMP2 H2BC11 RTN2 SS18 SSR2 FAM222B NUBP1 PARD6B ZNF532 ANKS4B ZBTB18 FBXL20 GBF1 SOCS7 HMMR RECK ACTBL2 CNOT4 SEMA4B ASAP1 EMC7 GNPNAT1 SHISA2 CDS2 PIGO WSCD2 MKX RPLP0 GRAMD1A KCND3 CYBA C1orf50 WSB1 NPM1 TUBB2A NAA30 SHTN1 KMT2B KDM4B MLLT1 MDN1 CLUH FYRD1 ACTR3B OLAH COX19 MRPS10 KPNA4 SFRP1 MGAT5 COPS8 SSRP1 IRAK1BP1 RUSF1 PNRC2 RABIF CPSF7 RCCD1 BLOC1S3 TIMM22 RPS6 EFCAB11 PGD TXNRD2 CDIN1 ACVR2A GTF2H2C NAA25 TMOD3 RAMAC FHDC1 LPAR2 NFAT5 FNBP1L USP42 COMMD6 NME6 KLHL36 STRADB PRRX1 PRKN TRRAP TRIM14 RPS27A ORMDL3 UBE4A ZNF682 DENR MIS18A SERINC1 DCTN6 ZBTB5 CYBRD1 AGFG2 TRAPPC1 ARID4B MYO1F ARHGEF7 ZBED1 MRPL40 ATAD2 SMURF1 PEAK1 PAK2 ZNF91 KREMEN1 MED16 H2BC12 RGS9BP PLPBP RSBN1L ESD MESD SLC27A1 CCSER2 STON2 DHODH DNAJB4 NACC1 PPM1B RASSF9 RAB22A CD300LB SMDT1 PEA15 USP46 MRPS11 MTR RNF150 RRM2 GANAB PPP6C FYCO1 DNAJB13 MYH9 MFSD2A ARHGAP1 ONECUT3 SLC7A11 ZNF454 MFAP2 TSPAN3 AGPAT5 PTGES2 XKR7 PTP4A2 USP15 AXIN2 PPP1CC COPA TTL ELK3 NUBPL PURB ERO1A CAMSAP1 DENND6A ACTR2 MAPK8 F2R TRIM32 TUBB4B ATP1B3 MFN2 PLEKHA8 CCDC174 CISD1 WSB2 ZNF793 CACNA1E ZNF777 SNTB2 POU2F1 BKGD SACK1D CBX2 PEX13 SLC35F5 SSB TM4SF1 SUMF1 SLC52A3 RARB RHOC GSG1 BACE2 TNK2 TMEM67 TRIB2 CHIC1 SLC10A7 BTG3 ISY1 TMEM9B TTLL5 IFIT5 SIX1 LAIR1 STK40 RSAD2 CPEB3 EDN1 TAOK1 DIS3L ATM SLC4A7 TXNRD3 PPIL1 ADRA2B LMNB2 NADSYN1 TPK1 PFKP CYBB CCDC152 TMEM170B PHF19 HIP1 CHMP4B PFDN6 SSU72 HNRNPUL1 RPS6KA5 TMEM170A PDRG1 HIC2 TM7SF3 FBXO30 TRAF3IP2 EOMES CAPZB RAB11FIP2 MTMR4 HYPK TBR1 TPD52 HINFP HMGCL CBX1 KRABD4 ANKH FANCF IGDCC3 BRCA2 BCAS4 NIPA1 NRIP1 ITGBL1 MICOS10-NBL1 TSPAN6 ALG10B ZNF264 TAX1BP1 MAPK3 IRF9 SECISBP2L MRPL10 CFL2 NCBP2 ZNF367 LITAF HSPA1B IFIT3 BSCL2 DDX23 WDPCP PRKAA1 RAC1 HAS2 CCDC71L MAP2K3 ZFYVE21 C1orf21 TRIM41 RPS3A ADAT2 RUNX1T1 CCDC30 RBM20 QRICH1 ZMYM1 ADAR SLC9A6 SMAD4 GPRIN3 ENTPD5 PCLAF POU2AF1 UTP15 MPP1 PRKAB1 NOTCH1 NABP1 NAGK RBPJ EFNB2 POLE4 RPRD2 EIF2AK2 ANKRD62 N4BP2L2 RBBP6 RNASEH1 SHOC2 RPS3 H2BC5 STAT1 VCPKMT LAPTM4A ATCAY NRF1 BRI3BP G2E3 ICMT ARHGAP15 TCEAL1 PPP1R12C VPS4A GABBR1 CREB1 DNAJC5 NR2F6 RNF216 FBXO21 ADAMTS2 EMC8 CD2AP SAMTOR TMPRSS5 NAB1 PRKCE TMEM38A ABTB2 FBXO31 ISG15 MIXL1 MX2 PRICKLE3 LIMD2 RRP7A OSTM1 WDR37 RCAN2 SALL1 MOB4 ALDH3B1 PRIM1 PRDX3 TRIP12 PDIK1L ZBTB7C FAM89A ZYG11B TMX3 GAN MTA2 HAND2 SH3GLB1 FOXO1 HNRNPR ANKRD12 USP3 HMBOX1 UACA UBR3 UBE3B TANC1 EN2 ELAVL1 LHFPL2 CHURC1 CCNA2 CACNG8 SCD ZDHHC20 WASL UGT8 GRK3 PPP1R11 GK5 LIF DGCR6L NGDN RPL37A VTI1A RBM33
Column: mmc3.xlsx-Sheet1-symbol; mmc3.xlsx-Sheet2-Target; mmc3.xlsx-Sheet3-Id; mmc3.xlsx-Sheet3-Label; mmc3.xlsx-Sheet4-Label
Caption: S3 Table.xlsxDetails of the miRNA-gene associations network generated by miRNet 2.0

Paper: PMC8829580 (part 1 of 2)
